Source: Rummagene, which extracts columns of genes from supplementary tables. Genes are given as human symbols even where the study used another organism, and not in the table's order.

Genes (8): AQP1, CD48, CLEC10A, FOLR2, ICAM1, LYVE1, SPP1, TREM2
Column: fimmu-12-678757.nxml--Reference

Paper: PMC8239355
